Paper: PMC8325654
Source: Rummagene, which extracts columns of genes from supplementary tables. Genes are given as human symbols even where the study used another organism, and not in the table's order.

Column: 12020_2021_2705_MOESM1_ESM.docx-0-Gene_ID
Caption: Qubit dsDNA HS Assay Kit (Life Technologies). Barcoded libraries were generated from 0.5 to **1**  Supplementary Information
Genes (47): AMER1, APC, APEX1, ARID1A, BAX, BMPR1A, BRAF, CDKN2A, CTNNB1, ERBB2, ERCC1, ERCC4, ERCC5, FBXW7, FEN1, GNAS, IGF2, KRAS, MGMT, MLH1, MLH3, MPG, MSH2, MSH6, MUTYH, MYC, NRAS, OGG1, PARP1, PCNA, PIK3CA, PMS2, POLB, POLD1, POLE, PTEN, RET, RUNX3, SOX9, STK11, TCF7L2, TGFBR2, TIMP3, TP53, XPA, XPC, XRCC1

Column: 12020_2021_Article_2705.nxml--Gene_ID_Transcript_ID
Genes (13): APC, ARID1A, BMPR1A, ERCC5, MLH1, MLH3, OGG1, PCNA, PMS2, POLE, TCF7L2, TGFBR2, XPC
